Source: Rummagene, which extracts columns of genes from supplementary tables. Genes are given as human symbols even where the study used another organism, and not in the table's order.

Genes (499): A1CF, ABAT, ABCA7, ABCB9, ABCG5, ABRA, ACBD7, ACE2, ACOT11, ACTG2, ACVR1C, ACY1, ADAMTS18, ADAMTSL2, ADGRG3, ADGRG7, ADH1C, ADH6, ADSS1, AGMAT, AGR2, AGTR2, AHR, ALB, ALDH1A1, ALDH8A1, ALDOB, ALPP, AMBP, AMN, ANKFN1, ANKRD1, ANKS4B, APOA4, APOB, APOH, AQP5, ARC, ARHGAP36, ARHGAP44, ARHGAP45, ARHGDIB, ASAP3, ASB16, ASNS, ASTN1, ATF3, ATP1B4, ATP8B1, BAALC, BACE2, BAG3, BBS5, BCHE, BCL2A1, BEST3, BMAL1, BTN1A1, C1QA, C1QB, C1QC, C3, C7, CAD, CALB1, CAPN3, CCDC92B, CCL26, CCNJL, CCR2, CD180, CD9, CDH17, CDH19, CDHR2, CDKL5, CDKN2B, CDR2L, CDX1, CDX2, CEBPA, CEL, CELA2A, CELA3B, CELF5, CEP76, CEP85L, CFAP74, CHAC1, CHGA, CHRNA1, CHRNG, CHST9, CLCA1, CLCN2, CLCN4, CLDN1, CLDN19, CLDN2, CLYBL, COL19A1, COL2A1, COPRS, CORO2A, CPED1, CREB3L3, CREM, CRYL1, CSF1R, CSMD2, CUZD1, CYCS, CYGB, CYP1A1, CYP1A2, CYP3A5, DAO, DCT, DDX3X, DNAJA4, DNAJB4, DNAJB9, DNASE1L3, DOK5, DPEP1, DRP2, DSP, DUSP10, DUSP5, DUSP8, EDA2R, EDN3, EIF5, ELF3, ENAH, ENPEP, ENTPD1, ENTPD3, EPCAM, EPHA1, EPHA4, ESRP2, ETNPPL, F13A1, F2RL1, FA2H, FABP1, FABP2, FAM110D, FAR1, FCER2, FHL2, FKBP1B, FNDC4, FOXA1, FOXD3, FOXO1, FOXRED2, FSCN2, FUT7, FUT9, GABRD, GAL3ST2, GALNT13, GATA4, GATA5, GATM, GBX1, GC, GCGR, GCNT1, GDPD2, GLDC, GLDN, GLIS1, GPA33, GPATCH11, GPCPD1, GPD1L, GPNMB, GPR143, GPR37L1, GPX2, GRAMD4, GRAP2, GRB10, GREM1, GREM2, GRM2, GSTT1, GUCA2A, GUCY2C, H3C1, H4C2, HABP2, HEBP2, HEPACAM2, HEPH, HERC4, HKDC1, HNF4A, HPD, HPGD, HPS5, HRH2, HSPA4, HSPB8, HSPB9, HSPH1, HYDIN, IFITM1, IFRD1, IHH, IL13RA1, IL17RA, IL4I1, IL5RA, ITGB8, JUND, KCNG1, KCNJ10, KCNK2, KCNQ4, KCTD12, KIAA1958, KIFAP3, KL, KLF6, KLF8, KLHL31, KLHL40, KRT18, KRT19, KRT20, KRT80, L1CAM, LAD1, LAG3, LAMA1, LBP, LCK, LDB3, LMOD2, LPCAT2, LRP11, LRRC39, LRRC73, LRRFIP2, LSMEM1, LYZ, MAFA, MAK, MAL, MAN1A1, MAP3K4, MAP3K7CL, MAPDA, MAPK6, MAST3, MCM10, MCMDC2, MEI1, MEP1A, MFNG, MGARP, MICAL2, MINPP1, MLANA, MLLT3, MLPH, MMP7, MOGAT2, MPEG1, MPZ, MPZL2, MRAS, MSC, MSMB, MSMP, MUC2, MX1, MYBPC3, MYO7B, MYOM1, MYOM2, MYOM3, MYOT, MYOZ2, NCALD, NCOR1, NEU2, NEXN, NHLH1, NINJ2, NKIRAS1, NKX2-3, NKX2-5, NLE1, NOCT, NOX1, NPAS3, NR0B2, NR1H4, NR4A2, NRAP, NRIP1, NSMCE2, NTMT2, NUAK1, OLFM4, OPTC, ORM1, OXTR, PCBP4, PDE10A, PDE7B, PDLIM5, PDX1, PDZK1IP1, PFKFB4, PGK1, PHKB, PHYHIPL, PI3, PIGR, PIK3R5, PITX2, PLA2G1B, PLA2G2E, PLG, PLGLB1, PLIN1, PLLP, PLS1, PLXND1, PMEL, PMP2, PMS1, PMS2, PPDPF, PPP1R1C, PPP1R27, PPP1R3A, PPTC7, PRAP1, PRELID3B, PRODH, PRRG3, PSCA, PSTPIP1, PTCH2, PTPRR, PTPRZ1, QSOX2, RAB3IP, RAB40B, RAMP1, RASA4, RASAL3, RASD1, RASL10B, RASL11A, RBM38, RBP2, RCBTB2, REG4, RHOD, RIPK4, RNF208, ROBO3, ROR1, RSPO4, RUNX1, RXRG, RYR3, S100A9, S100B, S1PR4, SAMD8, SAMD9L, SARM1, SBNO2, SCN5A, SCRN3, SCT, SDC2, SELE, SERINC2, SERPINB12, SERPINF2, SGMS2, SH3PXD2B, SHH, SI, SIAH1, SIGIRR, SIGLEC1, SIK1, SLAMF1, SLC13A2, SLC15A1, SLC16A3, SLC1A1, SLC1A4, SLC1A6, SLC22A5, SLC25A12, SLC26A6, SLC29A4, SLC30A10, SLC4A8, SLC51A, SLC5A1, SLC5A9, SLC67A1, SLC6A19, SLC6A9, SLC7A2, SLC9A2, SLCO4C1, SLITRK4, SMYD1, SNCA, SNCG, SOCS3, SOX10, SPP2, SPRY2, SST, SSTR2, STK11IP, STN1, SYNPR, TBX1, TBXA2R, TCF21, TET2, TFAP2B, TGFB3, THSD7B, TIGAR, TIMCC, TIPARP, TLCD3A, TLX1, TM6SF2, TMC5, TMEM38A, TMEM45B, TMEM63C, TMOD1, TMPRSS2, TNFAIP6, TNFSF4, TNIP1, TNNC1, TOB1, TOM1L1, TPBGL, TPI1, TRIM25, TRIM36, TRMT13, TRPM2, TRPM5, TSPAN1, TSPAN33, TSPAN8, TYR, TYRP1, UBB, UBE2B, UBXN2A, UCHL1, UCP3, UGT1A1, UGT8, ULK1, UNC93B1, UQCRB, USH1C, USP25, UTS2B, UTS2R, VCAM1, VGLL2, VIL1, VIT, WDR86, WT1, XIRP1, XRCC3, YWHAH, ZAP70, ZAR1L, ZDHHC15, ZNF302, ZNF385B, ZP1
Column: 12864_2022_8388_MOESM2_ESM.xlsx-WLSvsCB-SYMBOL
Caption: We obtained 750 DEGs with 504 up-regulated genes and **2**  Additional file 2. Up- and down regulated genes, and genes associated with melanogenesis

Genes (305): A1CF, A2M, ABCB5, ABCC2, ABCD4, ABCG5, ABHD12B, ACBD7, ACE2, ADGRG7, ADGRL4, AGR2, AGRN, ALDH1A1, ALDH8A1, ALPP, AMY2A, ANK1, ANKRD12, ANOS1, ANXA13, APOB, APOC3, APOH, AQP10, AQP7, ARHGAP5, ASAH2, ATP10B, ATP8B1, BAAT, BTBD19, BTN3A3, C1QTNF8, CA4, CALB1, CALCRL, CD9, CDH17, CDH5, CDHR2, CDHR5, CDKN2B, CDX1, CDX2, CEL, CELA1, CELA2A, CELA3B, CEP290, CEP85L, CHGA, CHIA, CHL1, CHST4, CKMT1A, CLDN2, CLDN5, CLPS, CNMD, COL14A1, COL21A1, COL4A1, COL9A2, COL9A3, CORO2A, CPA1, CPA2, CPA5, CREB3L3, CTRB1, CTRB2, CTRC, CTRL, CTSG, CUZD1, CYB561, CYP4F11, DEGS2, DLL1, DLL4, DNAJC17, DOCK9, DSCAM, DSP, EDN3, EGFLAM, ELF3, EME2, ENPP3, EPB41L4B, EPCAM, EPHA7, EXOC3L4, F2RL1, F8, FA2H, FABP2, FBXL7, FGF19, FGFBP1, FGG, FLT1, FNDC4, FOXA1, FOXF1, FRK, FUT9, FZD5, GABRA1, GAL3ST2, GALR1, GAS2L2, GAS6, GATA4, GATA5, GATA6, GFRA1, GLP2R, GLRA1, GNAO1, GPA33, GPAT4, GPNMB, GPR143, GPR20, GRM2, GRP, GUCY1A1, GUCY2C, HAP1, HEXD, HGF, HHIP, HKDC1, HNF1B, HNF4A, HNF4G, HPSE2, HPX, HTATIP2, IFIT5, IFITM1, IL22RA1, INS-IGF2, IRF6, ITGA6, ITIH2, JAG1, JMJD7, KRT18, KRT19, KRT20, KRT5, KRT7, KRTCAP3, LAD1, LAMA4, LAMB1, LEAP2, LGI2, LRRC73, LVRN, MAP3K4, MAP7, MAP7D2, MAT2A, MATN1, MB, MC5R, MECOM, MEIKIN, MEIS2, MEP1A, MET, METTL18, MGAM, MLANA, MLPH, MLXIPL, MMP7, MPZL3, MRTO4, MTTP, MUC2, MYH11, MYH15, MYL4, MYO1A, MYO7B, MYRFL, NAALAD2, NES, NEU3, NKX2-5, NME3, NMRK2, NMU, NPAS2, NPNT, NR0B1, NR0B2, NR1H4, NRP1, NTNG2, OCM2, OTOG, OTOP3, PAPSS2, PCK1, PDIA2, PDX1, PDZK1, PGLYRP2, PKP3, PLA2G1B, PLA2G2E, PLCB4, PLGLB1, PMEL, PNLIP, PODXL, POLG, PRAP1, PRELID3B, PRRT1B, PSCA, PTPRF, PTPRZ1, PXDN, PYCR1, PYCR3, RAB3B, REG4, RGS12, RHOD, RNFT2, ROCK1, ROS1, RPL35A, RSPO1, RYR2, SCT, SCUBE3, SEC16B, SERPINC1, SFRP1, SFTPA1, SHOX2, SIGIRR, SLC11A1, SLC16A10, SLC22A13, SLC34A2, SLC5A9, SLC60A1, SLC67A1, SLC6A19, SLCO1A2, SLCO3A1, SLITRK4, SMPDL3A, SORBS2, SPDEF, SPP2, SSTR1, SULT1C3, SUSD5, TADA2A, TBC1D7, TCF21, TEK, TENM2, TEX9, TFAP2A, TFF2, TGM4, THSD7A, TJP1, TLR3, TLX1, TMEM255B, TMEM45B, TMEM9, TMPRSS15, TMPRSS2, TNS4, TRUB1, TSPOAP1, TSR3, TTPA, TTR, TYR, TYRP1, UGT1A1, UNC13C, UNC93A, UROD, UROS, USP35, VWF, WT1, XPNPEP2, ZFP36L2, ZNF292
Column: 12864_2022_8388_MOESM2_ESM.xlsx-WLSvsCH-SYMBOL
Caption: We obtained 750 DEGs with 504 up-regulated genes and **2**  Additional file 2. Up- and down regulated genes, and genes associated with melanogenesis

Genes (633): A1CF, AAAS, ABCA8, ABCB9, ABLIM1, ACE2, ACOT11, ADAMTSL2, ADAT2, ADGRA2, ADGRG6, ADGRL4, ADH6, ADRA2A, AFAP1L1, AFAP1L2, AGBL1, AGR2, AGRN, AGXT2, AHNAK2, AIFM2, AIMP2, ALPP, AMN, ANK1, ANTKMT, AOC3, APBB2, APC, APOB, APOC3, APOH, ARAP2, ARC, ARHGAP36, ARHGAP44, ARHGAP5, ARHGAP6, ARHGAP8, ARHGEF28, ARSL, ATP5F1B, ATP5F1C, ATP5MC1, ATP5MC3, ATP5MF, ATP5PD, ATP5PF, ATP6V1G3, ATP8A1, ATP8A2, ATRNL1, AXIN2, AZIN1, BAAT, BAHCC1, BBS9, BCHE, BCS1L, BDNF, BEST3, BMAL1, BPHL, BPTF, BRINP2, BTBD19, C1QTNF8, C1R, CACNA1C, CACNA2D3, CADM3, CADPS2, CALB1, CALCRL, CALM2, CAMK1D, CASKIN2, CBFA2T3, CBX7, CCDC85A, CCDC88A, CCL26, CCL5, CD164L2, CD28, CD5, CD6, CD9, CD93, CDC42EP4, CDH17, CDH3, CDH5, CDK19, CDKL5, CDX1, CELSR1, CENPX, CETP, CFTR, CGNL1, CHADL, CHIA, CHRM3, CHRNA1, CHRNA9, CHST4, CHST7, CIDEA, CKMT1A, CLDN19, CLDN2, CLDN3, CLDN5, CLEC3A, CLYBL, CNMD, COBLL1, COL19A1, COL2A1, COL9A1, COL9A2, COL9A3, COLEC10, CORO2A, COX4I1, COX5A, COX7B, COXFA4, CPA5, CPLX2, CREM, CRLF1, CRYL1, CSRP3, CTRB1, CTRB2, CUZD1, CX3CL1, CYB561, CYCS, CYGB, CYP24A1, DACH2, DAPK2, DCUN1D2, DDAH1, DDO, DDX1, DDX3X, DHX58, DLL1, DLL4, DMC1, DNAAF6, DNAH3, DNAJA1, DNAJA4, DNAJB4, DNAJC17, DNASE1L3, DOCK9, DOK5, DRP2, DSEL, DSP, DYNLL1, EBF3, EEF1AKMT1, ELAPOR2, ELF3, ELK4, ELMOD1, ELOVL1, EMCN, EME2, ENPP3, EPB41L4A, EPB41L4B, EPHA4, EPHA7, EPN3, EPYC, ESR1, FABP2, FAM110D, FAM43A, FAM53B, FANCD2, FBXL7, FDPS, FGB, FGF22, FGG, FHOD3, FKBP1B, FLT4, FMO4, FMOD, FNDC5, FRK, FUT9, FYCO1, FZD1, GABRA5, GABRB2, GALNT2, GART, GAS2L2, GATA4, GATA6, GATM, GCNT1, GCOM1, GDE1, GDF10, GFRA3, GGACT, GIP, GLI1, GLRX2, GOLGA7B, GPA33, GPATCH11, GPCPD1, GPD1L, GPR37, GPR63, GPR88, GPRC5C, GRB7, GREB1L, GRM2, GSG1L, GSTA2, GTF2E2, GUCY1A1, GUCY2C, HAPLN1, HBEGF, HEPH, HERC4, HGF, HIGD1A, HKDC1, HNF1B, HNF4A, HNF4G, HOPX, HOXB1, HOXB6, HOXC9, HPD, HPSE2, HRH1, HRH2, HSPA12A, HSPA4, HSPB9, HTATIP2, HYDIN, IAH1, IFIT5, IFITM1, IFRD1, IL17REL, IL22RA1, IL4I1, IMPACT, INPP4B, IRAG1, ITGA6, ITGB4, ITGB6, ITIH3, JAG1, JCAD, JUND, KCND3, KCNG1, KCNJ3, KCNQ4, KCNT2, KGD4, KIAA1549, KIAA1958, KIF5C, KIFAP3, KIRREL3, KL, KLHL33, KLHL40, KRT18, KRT20, KRT5, KRT7, LAD1, LAMA2, LAMC1, LDB2, LGR5, LPP, LRP1B, LY75, MAOA, MAP7, MAP7D2, MAPDA, MAPT, MARVELD2, MATN1, MC5R, MCCC2, MDH2, MECOM, MED29, MED9, MEGF10, MEMO1, MEP1A, MGAM, MGARP, MICAL2, MID1, MLH1, MLN, MLXIPL, MMP7, MMRN1, MOCS1, MOXD1, MRPL27, MRPS10, MRPS16, MRPS18C, MSMB, MSRB1, MST1, MTERF2, MTNR1A, MTTP, MX1, MXI1, MXRA5, MYBPC3, MYCT1, MYO1A, MYOM3, MYOT, MYOZ2, MYRIP, NAALAD2, NANOS1, NCALD, NCOR1, NDUFA11, NDUFA12, NDUFA2, NDUFA6, NDUFA8, NDUFAB1, NDUFAF5, NDUFB1, NDUFV2, NEURL1B, NFATC1, NFU1, NFX1, NGFR, NINJ2, NIPSNAP2, NIT2, NKIRAS1, NKX2-5, NMRK2, NMU, NOCT, NOVA1, NOX1, NPAS3, NPR2, NPY, NRARP, NRG1, NRP1, NSMCE3, NT5DC1, NTN1, NTNG2, NUAK1, NUDT1, OASL, ORAI2, ORC4, OSGEPL1, OSGIN1, OSTC, OTOR, OXTR, PAPLN, PCBD1, PCBD2, PCBP4, PCDH1, PCDH19, PDE4B, PDE8A, PDGFRB, PDLIM5, PDP1, PDPN, PDX1, PDZK1, PEAR1, PEBP1, PEMT, PHF5A, PHPT1, PKD2, PKN3, PKP3, PLAC8L1, PLAC9, PLCXD3, PLEKHG1, PLK2, PLXNA2, PNOC, PNPLA3, PNPO, POLL, POU6F1, PPDPF, PPM1F, PPM1J, PPP1CA, PPP1CC, PPP2R5A, PRAG1, PRAP1, PRDM16, PRDX3, PREX2, PRICKLE1, PROX1, PRRT1B, PRUNE2, PSCA, PSMG2, PSMG3, PTCHD1, PTER, PTGES2, PTPRB, PTPRD, PXDN, QSOX2, R3HDM4, R3HDML, RAB3B, RAB3IP, RAB40B, RAB42, RAC3, RAD54B, RALGPS2, RAMP1, RASA4, RASGRF1, RASL10B, RASSF9, RBFOX3, RCBTB2, RDH8, RELN, RERGL, RFC2, RHOD, RHOJ, RILP, RMDN1, RND2, RNF144A, ROBO3, ROBO4, RORC, ROS1, RPS2, RSPO1, RSPO4, RTN1, RUNX1T1, S100B, SACS, SAMD15, SAMD9L, SCN5A, SCNN1B, SDK1, SEMA6A, SEMA7A, SERINC2, SERPINC1, SERPINI1, SERTAD4, SFT2D2, SGMS2, SH2B3, SH3RF2, SHISA8, SHMT1, SLC11A1, SLC11A2, SLC16A3, SLC22A23, SLC22A5, SLC25A12, SLC25A15, SLC25A30, SLC25A33, SLC26A11, SLC2A5, SLC34A2, SLC47A2, SLC5A1, SLC60A1, SLC6A14, SLC6A19, SLCO2B1, SLCO3A1, SMIM19, SMYD1, SNCG, SOX7, SPDEF, SPP2, SSTR1, SSTR3, STAB1, STAC, STEAP3, STK11IP, STK39, STRIP2, SULT1C3, SVEP1, SYNJ2, SYNM, SYT1, SYT12, SYT7, TAT, TCF21, TENT5B, TEX11, TEX9, TGFB1, TGFBR2, TGFBR3, THPO, THSD7A, THUMPD2, TIGAR, TIPARP, TJP1, TLCD3A, TLR3, TM4SF4, TMEM100, TMEM11, TMEM171, TMEM177, TMEM255B, TMEM45B, TMEM59L, TMEM74, TMEM8B, TMPRSS2, TMPRSS3, TMT1A, TNNT1, TNNT2, TNS1, TOB1, TOB2, TPI1, TPT1, TRANK1, TRIM25, TRMT13, TSHZ3, TSR3, TST, TTC7A, TTPA, TUBA3E, TUBA4B, TXNDC17, TYSND1, UBB, UCHL1, UCP3, UGT1A1, ULK1, UNC13A, UNC13C, UNC93A, UPK1B, UQCC5, UQCR11, UQCRB, UQCRC1, UQCRC2, UQCRH, USHBP1, USP31, UTS2R, VAT1, VDAC1, VILL, VWF, WDCP, WFIKKN1, WNT4, WSCD1, ZAP70, ZAR1L, ZFAND2A, ZFP36L2, ZFPM2, ZNF302, ZNF366
Column: 12864_2022_8388_MOESM2_ESM.xlsx-CHvsCB-SYMBOL
Caption: We obtained 750 DEGs with 504 up-regulated genes and **2**  Additional file 2. Up- and down regulated genes, and genes associated with melanogenesis

Genes (33): ADH1C, ADH6, ALDH1A1, ATF3, CDKN2B, CREB3L3, DCT, EDN3, ELF3, FOXA1, FZD5, GNAO1, GPR143, HPD, IL4I1, JUND, MAFA, MC5R, MET, MLANA, MLPH, PDZK1, PDZK1IP1, PLCB4, PMEL, RUNX1, SOX10, SPDEF, TCF21, TFAP2A, TFAP2B, TYR, TYRP1
Column: 12864_2022_Article_8388.nxml--Symbol
Caption: transcription factors by comparative analyses in different species including human, mammals and fish (Table **1**)  Gene expressions associated with melanogenesisRNA-SeqPMELTYRP1TYRMLANAMLPHPmel17GPR143ALDH1A1EDN3EDNRB2CDKN2BPDZK1PDZK1IP1DCTCREB3L3WNT11BFZD5MC5RADH1CMETPLCB4ADH6GNAO1IL4I1HPDFOXA1TFAP2BTFAP2ATCF21ELF3SOX10ATF3RUNX1JUNDMAFASPDEF

Paper: PMC8892760
